Gene lists read by software from the paper's tables and supplementary files (Rummagene). Names were converted to human gene symbols, whatever the organism studied; row order is not kept.

Genes (5): ACKR2 DIO2 DIO3 MAB21L3 UBA7
Column: RA-010-C9RA10085G.nxml--No
Caption: predict their activity. The structure and prediction results of small molecules are shown in **Table 5**  Structures and predicted activities for novel designed compoundsCoMFAD1D2D3D4D5D6D7D8

Paper: PMC9049714
